Source: Rummagene, which extracts columns of genes from supplementary tables. Genes are given as human symbols even where the study used another organism, and not in the table's order.

Genes (22): AR, BATF, CREBBP, E2F6, EP300, FOS, GABPA, HNF4A, IRF4, JUND, MED12, NFKB1, NFYB, NR3C1, POU2F2, SIN3A, SIRT6, SP1, TAF1, TCF12, USF1, ZZZ3
Column: ott-12-9827.nxml--TF_ID; ott-12-9827.nxml--TF_Symbol
Caption: A total of 22 MIR22HG-TF-mRNA triplets were predicted by lncRNAmap (**Table 7**)  Predicted MIR22HG-TF-mRNA Triplets In Hepatocellular Carcinoma (HCC) From LncMAPFNIP2JAK2RPL19LIMS1CELF2DHX33RPL12RECQL4CCNILRMPMAP2K4SH2B3FGRB3GNT2PAFAH1B3GIMAP2RUNX3EXOSC5

Genes (18): B3GNT2, CCNI, CELF2, DHX33, EXOSC5, FGR, FNIP2, GIMAP2, IRAG2, JAK2, LIMS1, MAP2K4, PAFAH1B3, RECQL4, RPL12, RPL19, RUNX3, SH2B3
Column: ott-12-9827.nxml--Gene_ID; ott-12-9827.nxml--Gene_Symbol

Paper: PMC6875507
